Gene lists read by software from the paper's tables and supplementary files (Rummagene). Names were converted to human gene symbols, whatever the organism studied; row order is not kept.

Genes (6): ENO3, HK1, GPI, SERPINE1, ALDOB, TKTL1
Column: 41598_2023_29718_MOESM1_ESM.docx-0-Gene; 41598_2023_Article_29718.nxml--Hypoxia-related_genes
Caption: PCR MasterMix (TaKaRa, Tokyo, Japan). Information related to the RT-PCR is listed in Table **S1**  Supplementary Table S1

Paper: PMC9925779
